Paper: PMC6500689
Source: Rummagene, which extracts columns of genes from supplementary tables. Genes are given as human symbols even where the study used another organism, and not in the table's order.

Column: BMRI2019-6581576.nxml--Gene
Caption: genes in the network; the partial result calculated by multiform algorithm was shown in **Table 3**  The statistical results of the connectivity of the networkTOP2ACDK1VEGFASYT1CDC20KIF4ACALB1BDNFSYPDLGAP5KIF20ATTKNDC80GNG3CEP55SYN1PBKCDCA8TPX2RRM2
Genes (20): BDNF, CALB1, CDC20, CDCA8, CDK1, CEP55, DLGAP5, GNG3, KIF20A, KIF4A, NDC80, PBK, RRM2, SYN1, SYP, SYT1, TOP2A, TPX2, TTK, VEGFA
